Gene lists read by software from the paper's tables and supplementary files (Rummagene). Names were converted to human gene symbols, whatever the organism studied; row order is not kept.

Genes (50): DNASE2, S1PR1, MFGE8, STAB2, GPR132, NR1H2, ADGRB2, RAC1, ITGB5, CD300LF, RUBCN, TYRO3, NR1H3, ITGB6, AGER, S1PR5, SLC16A1, C1QA, VSIR, PTDSS2, SLC2A1, TIMD4, LRP1, S1PR2, DOCK1, CYBB, GAS6, DNM1L, P2RY2, TREM2, S1PR3, PTDSS1, SCARF1, PANX1, ITGB3, CD36, MERTK, STAB1, AXL, PROS1, PPARG, UCP2, ELMO1, S1PR4, GULP1, ABCA1, ITGAV, ITGB8, CX3CR1, ADGRB1
Column: mmc1.xlsx-Sheet1-List_of_efferocytosis-related_regulator_genes

Paper: PMC11068824
